Paper: PMC11585546
Gene lists read by software from the paper's tables and supplementary files (Rummagene). Names were converted to human gene symbols, whatever the organism studied; row order is not kept.

Column: 41467_2024_54334_MOESM4_ESM.xlsx-Supplementary_figure_5-CD11c_cells_Luminex_multiplex_ELISA_results
Genes (13): CCL2, CCL7, CXCL10, IFNG, IL10, IL13, IL17A, IL18, IL22, IL27, IL5, IL6, TNF
